Paper: PMC9235847
Source: Rummagene, which extracts columns of genes from supplementary tables. Genes are given as human symbols even where the study used another organism, and not in the table's order.

Column: supp_mcs.a006194_Supplemental_Table_S1.xlsx-merge_mutation_filt_target-Gene
Caption: Supplemental Material
Genes (14): NBN, KMT2D, TP53, CHD1, ATR, FANCC, ARID1A, FANCD2, SMARCA1, ZFHX3, CDK12, ZMYM3, ASXL1, PTEN
